Paper: PMC4234207
Source: Rummagene, which extracts columns of genes from supplementary tables. Genes are given as human symbols even where the study used another organism, and not in the table's order.

Column: 12864_2013_7008_MOESM1_ESM.docx-1-Gene
Caption: binding sites selected for EMSA verification. Selected BSs had peak height of at least **1**  Additional file 1: Hyperlinks to ChIP-Seq datasets [24],[25]; Table S1. Double-stranded synthetic oligonucleotide probes used in competition electrophoretic mobility shift assays (EMSAs) and their respective EMSA scores; Table S2. Training data for SiteGA and oPWM models, aligned FoxA BSs dataset, 53 BSs. (DOCX 24 KB)
Genes (41): FOXA2, ONECUT1, SCGB1A1, NKX2-1, CDH1, COL18A1, ALDOB, KCNJ11, GCG, ALAS1, SLC10A1, MSH2, CPS1, ALPI, CYP3A4, APOB, PFKFB1, AHSG, SLC25A1, SFTPD, CDX2, MAFA, PROC, LPL, G6PC2, TAT, KLK3, F2, FABP2, SLCO1B3, PROS1, G6PC1, UGT2B15, FGB, PC, UCP2, TBX1, CEBPA, PDX1, AMBP, VTN
